Gene lists read by software from the paper's tables and supplementary files (Rummagene). Names were converted to human gene symbols, whatever the organism studied; row order is not kept.

Genes (27): BAG2, CACYBP, CALR, CANX, COQ8A, CPD, CSE1L, CYC1, CYP51A1, DHCR24, DNAJB1, ERLIN2, GPX1, HLA-A, ITM2B, NDUFS4, NRBP1, NUP93, PANK4, PLD3, PSMB1, RNF41, RPL36, SEC61A1, SLC3A2, TIMM44, TMEM59
Column: elife-63452-supp1.docx-2-Gene_name
Caption: to human RNF41, whereas an independent control C-type lectin, Cire/DC-SIGN, did not bind RNF41 (**Supplementary file 1**)  Identification of human proteins that bind specifically to mouse Clec9A.Table 2: Glycan modification of Clec9A dimers. Table 3: Proteins that showed an enhanced association with Clec9A in the presence of RNF41. Table 4: Quantification of Clec9A and Ubiquitin ubiquitinated peptides

Paper: PMC7710356
